Paper: PMC12292335
Gene lists read by software from the paper's tables and supplementary files (Rummagene). Names were converted to human gene symbols, whatever the organism studied; row order is not kept.

Column: bioengineering-12-00688.nxml-Table_1-Gene
Genes (26): CXCL10, IL1B, IL1RN, ANGPT1, IL4, COL18A1, JAM3, IL10, ANGPT2, AGR2, TNF, CXCR3, PITX2, IL6, FLT1, IL17A, ANGPTL2, TIMP3, CRYAB, VEGFA, THBS1, FGF2, SERPINF1, EREG, S100A4, CXCL8
